Paper: PMC12166331
Gene lists read by software from the paper's tables and supplementary files (Rummagene). Names were converted to human gene symbols, whatever the organism studied; row order is not kept.

Column: BJH-206-1853-s001.docx-0-Genes_included_in_NGS_panel
Genes (51): ABCG5 ABCG8 AK1 ALAS2 ALDOA ANK1 ATP11C CDAN1 CDIN1 COL4A1 CYB5R3 EPB41 EPB42 G6PD GATA1 GCLC GPI GPX1 GSR GSS GYPC HK1 KCNN4 KIF23 LPIN2 NT5C3A PFKM PGK1 PIEZO1 PKLR RHAG RPL11 RPL35A RPL5 RPS10 RPS19 RPS24 RPS26 RPS7 SEC23B SLC2A1 SLC4A1 SLCO1B1 SLCO1B3 SPTA1 SPTB TPI1 UGT1A1 UGT1A6 UGT1A7 XK
